Paper: PMC4546117
Gene lists read by software from the paper's tables and supplementary files (Rummagene). Names were converted to human gene symbols, whatever the organism studied; row order is not kept.

Column: pone.0136246.s002.docx-0-Gene_name
Caption: complete list of genes appearing in 3 or more signature lists is provided in **S2 Table**  List of genes appeared three or more gene signatures.(DOCX)  Click here for additional data file
Genes (52): EPHX2, RACGAP1, KIF2C, TRIP13, ERBB2, ESR1, CENPN, BUB1, STC2, CKS2, ASPM, CCNE2, CDKN3, MYBL2, MAPT, PCLAF, CENPU, TOP2A, CMC2, SQLE, UBE2C, MMP1, BIRC5, CENPF, MKI67, BCL2, MAD2L1, ADM, CENPA, PTTG1, PGK1, CIRBP, H2AZ1, FUT8, CYBRD1, KPNA2, PRC1, RAI2, SOX4, CCNB2, RRM2, BUB1B, ZWINT, NUSAP1, MELK, PTGER3, CCNB1, CDC20, AURKA, KIF20A, CCT5, PFKP
